Paper: PMC8207177
Source: Rummagene, which extracts columns of genes from supplementary tables. Genes are given as human symbols even where the study used another organism, and not in the table's order.

Column: mmc2.xlsx-Table_S1a-152_genes_that_were_confirmed_through_the_secondary_screen
Caption: A total of 152 genes fulfilled these criteria and were carried forward (**Table S1**)  Table S1. Gene lists used in the study, related to Figure 3Tab a) 152 genes that were confirmed through the secondary screen, tab b) List of genes included in the tertiary screen. Those genes were the 152 genes that were confirmed through the secondary screen, 80 random genes and SNCA. Tab c) List of genes that modify the cell-to-cell transfer of RFP, as well as αSyn-RFP. Tab d) List of known PD Mendelian and GWAS genes included in the WGCNA and WPPNIA analyses
Genes (16): MYO1C, TMEM255A, LPO, NCAPH, MASP2, FEM1A, POLR2B, NOC2L, RRM1, MORC2, TUT4, SGCG, KAT5, OVCH2, NUTM2F, AFG1L

Column: mmc2.xlsx-Table_S1a-Unnamed_1
Genes (17): AGPAT2, HPN, HTRA3, SAMM50, CNOT10, PRRG4, TALDO1, TMPRSS12, NDC80, TSPO, CLUH, TAX1BP1, SUMO2, HSPB8, PIGG, SLC30A3, TMPRSS7

Column: mmc2.xlsx-Table_S1a-Unnamed_2
Genes (17): MAN2C1, PXYLP1, HTRA2, KIF12, PLEKHA5, LIG3, ZFP36, RPL35, NFIB, KRT85, PLCXD1, RPL21, NXF1, THBD, UBE2B, ZNF292, KLF1

Column: mmc2.xlsx-Table_S1a-Unnamed_3
Genes (16): KRT37, POMP, H2BC12, SMS, SLC43A3, SLC16A14, IL9R, NOC3L, COMMD10, TRAF6, CCDC97, CBLC, JHY, ADAMTS19, ZNF703, MIDEAS

Column: mmc2.xlsx-Table_S1a-Unnamed_4
Genes (17): GET4, SRSF2, SMCHD1, CITED1, CSNK1G1, CDCP1, WEE1, RBP7, LMNB1, SVOPL, NOL9, LRP12, IFT88, NAXD, CLP1, DIDO1, AHRR

Column: mmc2.xlsx-Table_S1a-Unnamed_5
Genes (17): HAUS4, ITGA8, RRM2, SOSTDC1, SIAH2, SERBP1, SLC38A7, PRSS21, KAT6B, ATOH8, ZNF442, FBXO5, SMC5, ARL6IP4, EIF4H, FANK1, HERC2

Column: mmc2.xlsx-Table_S1a-Unnamed_6
Genes (16): LEP, POLR2D, MIEF1, SCN5A, NHERF2, FBRS, C17orf75, TMEM116, EEF1AKMT3, ERC1, OXR1, NISCH, SLC7A1, NR4A1, CACNA1I, BCLAF1

Column: mmc2.xlsx-Table_S1a-Unnamed_7
Genes (17): ZBED3, LYZL1, FAM8A1, CCL21, SLC52A3, GNMT, CRNKL1, THY1, SOS2, QDPR, POLR2A, AGO1, CBX3, CCDC69, PELI2, BRK1, SIRT3

Column: mmc2.xlsx-Table_S1a-Unnamed_8
Genes (16): SNRPB2, ULK2, C1orf115, UBE2H, B9D1, AQP1, UBC, SPRR1B, TGM1, MPI, SLC1A2, ST6GAL1, RNPEPL1, FRMPD1, KLK15, GABPB1

Column: mmc2.xlsx-Table_S1b-List_of_genes_included_in_the_tertiary_screen
Genes (21): CBX3, MAN2C1, TGM1, MAP1LC3B, IFT52, FRMPD1, SIAH2, MTSS2, FEM1A, ZC3HAV1L, EEF1AKMT3, ARHGAP29, PXYLP1, RRM1, CNPY3, PLCXD1, CNOT10, LMNB1, RBP7, AHRR, GNMT

Column: mmc2.xlsx-Table_S1b-Unnamed_1
Genes (23): SMCHD1, NT5C2, NFIB, CYP20A1, SNRPB2, C1orf115, CLP1, IL9R, AGO1, POLR2B, COMMD10, SNN, PLEKHA5, ERC1, NHERF2, CITED1, KAT6B, SOS2, FGF13, ARL6IP4, MIDEAS, SLC6A12, CHMP5

Column: mmc2.xlsx-Table_S1b-Unnamed_2
Genes (23): KLF1, ADAMTS19, SDC3, SNCA, LIG3, SUMO2, FBRS, NAXD, MIEF1, ADGRF4, ZMYND19, SCN5A, LRP12, NR4A1, HTR1F, TBC1D14, DUSP23, GABPB1, SAMM50, JHY, SERBP1, OXSR1, RNPEPL1

Column: mmc2.xlsx-Table_S1b-Unnamed_3
Genes (22): TADA3, SLC7A1, UBC, THY1, GFRAL, SLC16A14, ZNF703, LYZL1, ZNF425, NOC3L, ZNF442, TUSC2, TMEM255A, PRRG4, POMP, TALDO1, KRT85, TSPEAR, NOC2L, AFG1L, RPL35, NOL9

Column: mmc2.xlsx-Table_S1b-Unnamed_4
Genes (22): B9D1, CBLC, PIGG, CCDC69, MPI, CDCP1, METTL21C, POLR2D, TMEM116, REL, TUFM, FAM8A1, CCDC97, SRSF2, HAUS4, SQSTM1, PIANP, ALG3, SLC25A45, NAIP, KAT5, POLR2A

Column: mmc2.xlsx-Table_S1b-Unnamed_5
Genes (22): SARDH, NCAPH, MORC2, NISCH, SLC38A7, QDPR, CRNKL1, WEE1, HTRA2, SVOPL, MYO1C, NUTM2F, LAMP1, TRERF1, HTRA3, LPO, GPR12, SOSTDC1, EIF4H, TRAF6, TRIM74, DNAJA1

Column: mmc2.xlsx-Table_S1b-Unnamed_6
Genes (22): IFT88, PELI2, CLUH, HSPB8, KLK15, EXT2, NXF1, MYL9, DIDO1, ZNF764, SLC43A3, CACNA1I, HERC2, RPL21, STRA8, LEP, LIN28A, SMS, DGAT1, ZNF292, SMC5, C6orf47

Column: mmc2.xlsx-Table_S1b-Unnamed_7
Genes (21): ATF7IP2, MAN2B1, SGCG, H2BC12, SLC52A3, BCLAF1, AGPAT2, ITGA8, TSPO, QPRT, ASB16, ZNF468, C17orf75, ZBED3, GTF2H5, GTPBP6, RAD52, OXR1, HPN, HYDIN, TMPRSS7

Column: mmc2.xlsx-Table_S1b-Unnamed_8
Genes (22): PSMB7, ZFP36, ULK2, OLIG1, ATOH8, SIRT3, ST6GAL1, REG3G, NDC80, UBE2H, IL38, SLC1A2, ARAF, AQP1, MASP2, CYP2J2, PRSS21, POLE, SLC30A3, KRT37, UBE2B, FANK1

Column: mmc2.xlsx-Table_S1b-Unnamed_9
Genes (17): KIF12, RRM2, TAX1BP1, CSNK1G1, SPRR1B, KLHL25, CCL21, GET4, FBXO5, TMPRSS12, RUVBL1, APLP1, C5orf15, PSMC6, THBD, OVCH2, BRK1

Column: mmc2.xlsx-Table_S1c-Genes_that_regulate_the_cell-to-cell_transfer_of_both_aSyn-RFP_and_RFP
Genes (13): SLC7A1, FBXO5, RRM1, DIDO1, AHRR, CITED1, SCN5A, SMS, POLR2A, LRP12, UBC, TUT4, GNMT

Column: mmc2.xlsx-Table_S1d-List_of_known_PD_Mendelian_and_GWAS_genes
Genes (12): TUBB4A, ATP13A2, HLA-DRB5, TH, IP6K2, SH3GL2, TRIM40, PRKN, DYRK1A, FAM171A2, VPS13C, GALC

Column: mmc2.xlsx-Table_S1d-Unnamed_1
Genes (10): KPNA1, ATP1A3, PLA2G6, SATB1, SYT17, RIMS1, VPS13A, CRHR1, SH3GL2, SYNJ1

Column: mmc2.xlsx-Table_S1d-Unnamed_2
Genes (11): CD19, SPR, UBAP2, STK39, WNT3, GCH1, FYN, VPS35, PAM, MED12L, C19orf12

Column: mmc2.xlsx-Table_S1d-Unnamed_3
Genes (12): MIPOL1, SPTSSB, PARK7, BRIP1, TMEM163, ELOVL7, ITGA8, RPS12, CSF1R, SPG11, WDR45, SETD1A

Column: mmc2.xlsx-Table_S1d-Unnamed_4
Genes (11): GBF1, PANK2, CLCN3, MAP4K4, MBNL2, GPNMB, NOD2, MCCC1, DCTN1, DNAH17, PMVK

Column: mmc2.xlsx-Table_S1d-Unnamed_5
Genes (10): BAG3, KCNIP3, ASXL3, CAMK2D, SLC6A3, GAK, OPA3, DNAJC6, CAB39L, KRTCAP2

Column: mmc2.xlsx-Table_S1d-Unnamed_6
Genes (11): INPP5F, FBXO7, RIT2, FBRSL1, CHD9, TMEM175, SLC39A14, MAPT, KCNS3, CTSB, C5orf24

Column: mmc2.xlsx-Table_S1d-Unnamed_7
Genes (12): SNCA, MEX3C, FTL, FGF20, BST1, SLC30A10, LYST, CHRNB1, FCGR2A, HIP1R, RNF141, SIPA1L2

Column: mmc2.xlsx-Table_S1d-Unnamed_8
Genes (10): GBA1, SCAF11, BIN3, LRRK2, VAMP4, SPPL2B, LCORL, RETREG3, DLG2, FAM47E-STBD1

Column: mmc2.xlsx-Table_S1d-Unnamed_9
Genes (12): NUCKS1, UBTF, CRLS1, GRN, RAB29, GCH1, FAM47E, CYRIB, LRRK2, IGSF9B, SCARB2, PRKRA

Column: mmc4.xlsx-Attributes_EXP-PD-NODE; mmc4.xlsx-Attributes_EXP-GWAS-NODE
Caption: experimental network and the protein interaction network built around the risk (sporadic) PD genes (**Table S7**)  Table S7. WPPNIA overlaps between the network of the hits and the network for PD Mendelian genes (Attributes_EXP-PD) and between the network of hits and the network for PD GWAS genes (Attributes_EXP-GWAS), related to Figure 7Definition of terms used: Nodes: all genes belonging to the network formed by the 34 hits (34 seeds and first layer interactors, for a total of 615 nodes); Experimental network: role of each gene in the network formed by the hits (seed: one of 34 hits, direct_interactor_of_hit: first layer interactor of hit gene); PD_Network: role of the genes in the network formed by PD Mendelian genes (interactor_PD: that gene is a first layer interactor of the PD Mendelian genes used as seeds); GWAS_Network: role of the genes in the network formed by PD GWAS risk genes (interactor_GWAS: that gene is a first layer interactor of the PD GWAS genes used as seeds); NA: not applicable; communal: common genes between the network of hits and either the network formed by PD Mendelian genes or PD GWAS genes; SEED_EXP: one of 34 hit genes; experimental: one of the first layer interactors of the hits; seed_GWAS: one of the 65 PD GWAS genes used as input for the WPPNIA
Genes (614): SHC1, RBM8A, LRRK2, ZRANB1, COMMD6, CBL, MPRIP, THOC6, SPTBN2, TJP2, MISP, ITGA8, ZSCAN26, SCN5A, NOC3L, ADD1, CBX3, PNPO, DOCK7, CTDP1, SPZ1, MED12, USP7, NPNT, TMEM231, TUBB3, ELP1, CDC73, CLSPN, KAT5, PIP4K2C, MARK2, SRSF1, LARP4, RNF11, RBM15, TMEM248, NPM1, BRINP1, EIF3H, TNFAIP3, SORBS2, SMS, MED19, RNASEH2B, B9D1, DDX39B, PPP1R12A, CLASP1, CORO2A, FZR1, PCGF5, THOC3, RABEP1, CLTC, RPL10, HDGFL2, PPP2CB, MED9, MYC, PALLD, SRSF9, BTNL8, FBXL5, RANBP2, TNPO1, COMMD3, CFL1, CSTF1, CREB3, UPF3B, NUP88, FAF2, STN1, NSMCE4A, MEN1, TUT4, NEXN, SCAF8, RAI14, SNIP1, BAZ1B, NEK6, RPAP3, GPN2, CEP170, MRM1, CLK3, XRN2, INTS14, MYO6, ART3, RRM1, WWOX, CSNK2A2, SMC3, CAPZA2, TIFA, ABLIM1, ELAVL4, POLR1B, CARD10, LUC7L, FBXW11, USP39, EMILIN1, USP16, GIPC1, GTSE1, TIMM13, ANAPC1, RPL14, CORO1C, KPNB1, RBM10, PPP1CA, ANAPC7, COPA, SRPK3, RBMXL1, SPTAN1, SSU72, ERCC6, PHF8, FXR1, COMMD4, RELA, NCBP3, ARRB2, YWHAB, UNC45A, GPALPP1, SNF8, SUSD4, MAP1LC3C, EMD, NOTCH1, PHKA1, HNRNPUL1, FAM91A1, ACTB, AGPAT2, NDUFA10, CRYAB, SQOR, COMMD1, TBP, XIAP, PPHLN1, TCERG1, TINF2, RPA1, XTBD1, THOC1, RBM33, VHL, WAC, VIRMA, MKS1, GTF2B, PCGF6, RALA, GPN3, WRAP73, BRPF3, MOS, ERG, MAPK6, DBN1, SPECC1, CITED1, SF3B2, FMR1, RIPK1, CDC16, NXF1, CALR3, COPB2, SELENOO, WDR1, URI1, YAF2, SETD2, PPP1CB, POLR2A, NSD1, AFAP1, SSRP1, RACK1, PES1, CCNF, OTUB1, NEDD4, GTF2E1, ACTN4, SEC16A, SIRT3, SRPK1, STARD13, U2SURP, UBC, PRMT5, DCAF7, GTF2H1, CSTF2, PRMT1, CEP162, GTF2F1, ZNF326, SLC30A4, EIF3A, ANLN, MYO5A, FAS, PCGF3, CHCHD3, SDHAF2, THRAP3, FBRS, GRB2, MED10, YEATS4, CDK8, ANAPC5, CALCOCO2, SRSF7, CDC23, VCL, ARNT, CSTF3, HSPA8, TIMM29, TERF2IP, IQGAP1, SMARCA4, FAHD1, COMMD5, HIF1A, ATP6V1C1, ZNRD2, ECI2, AGGF1, XPA, ZNF74, CCAR1, EIF3G, HEATR3, NMRK2, POLR2J, XAB2, FLNA, EED, SMCHD1, RANGAP1, MPPED1, NSMCE1, DNAJB5, FTL, FOS, B9D2, AHRR, VDR, CNBP, OXR1, SIPA1L3, LUC7L2, RNF166, SMARCA5, EVI5, PHKG2, TERF2, RBM5, PRRC2B, PPP2R1A, EIF3I, RNPS1, PIN1, POT1, IMPDH1, DLST, HOOK1, NABP1, ALB, TIMM8B, GINM1, CDC27, RBFOX1, ANAPC15, CDK12, LMNA, INF2, GABARAPL1, RUSC2, POLDIP3, ZBTB5, CLUH, PIH1D1, USP19, THOC7, EP300, RNF8, HNRNPD, TCEA1, CREB1, MYO19, POLR2D, DSTN, OCRL, EIF3L, REEP4, TADA3, ELOA, LEO1, AP3M1, FARP1, CCNYL1, GNMT, RNF115, NUTF2, UBE2A, NUP62, MAGOH, NUP214, CCDC127, CSTF2T, UBE2N, FN1, EIF3B, WDR11, SUPT6H, EME1, PIP4K2B, SUPT5H, FYTTD1, COMMD9, SLC30A3, TRIOBP, MYH7B, NXT1, COG7, ERCC5, RBM15B, CHMP4B, TNPO2, PNN, FTH1, TWF1, GAK, ACTG1, SMC5, STXBP2, MED28, EIF2AK2, MIOS, MAP1LC3B, SSH1, TPRN, UBE3A, CCNK, ESR2, WDR90, NEURL4, CTCF, EIF3J, PLK1, SEH1L, SAFB2, DBNL, MED1, CCNH, CLK2, FLII, EEF2, POLR2B, CTNNA1, PCNP, JMY, RAN, PHKA2, CASC3, HMGB2, ATN1, APOBEC3B, EIF3C, NUDCD2, SMN1, USP20, KIFC3, ARPC1B, EIF3D, EIF3M, CCDC93, POLR2G, CEP350, IKBKG, COA8, CTR9, PHKB, YWHAZ, CDK7, AGO1, RYBP, ZNF597, PCBP1, MNAT1, FHL5, RALBP1, PTPRK, ANAPC4, ZNHIT2, PCIF1, PDRG1, RRM2B, KCTD10, EID3, RBM17, BIRC6, FBXO46, MED26, POLR2F, KAT2B, SLC33A1, DCAF4L2, SPTBN1, IGBP1, CDK20, SVIL, SRPK2, CMBL, DNAJA1, PQBP1, BACC1, ZRANB2, H1-2, PREX2, DDX3X, ILK, MYH9, PIK3R3, NSRP1, HDAC11, C17orf75, JMJD6, PCM1, PIP4K2A, KMT2A, ELAVL1, TMOD1, WEE1, PLEKHG3, COMMD10, BASP1, HERC2, FBXO30, MYO18A, PDLIM7, MED16, PRMT3, MYO1C, DHX9, KIF11, RNF2, CDK2, YWHAQ, NUP205, PRMT8, NUP98, SKP1, ARPC3, PDGFRB, KIF20A, CSNK2A1, COX15, LRIF1, TERF1, CDC5L, LGALS8, DVL2, TP53RK, LIN28A, DIXDC1, NUCLEOLIN, TMOD3, EIF3E, WDFY3, RPGRIP1L, CDC20, ITCH, SNTG2, RAE1, BTRC, PDGFRA, SYNPO, MED29, CFL2, ARL6IP4, NELFA, LIMA1, SLC30A10, CHTOP, CCDC22, SLC7A1, ZC3H11A, STK11, EIF4G1, IFI16, CCDC9, DLD, H1-3, ARMC6, CHERP, PAF1, XRCC5, TWF2, WDR59, ARHGAP21, SNW1, SFN, RNF126, TNIP1, CAMK2D, TRIP6, NUP153, JUN, IPO11, WDR24, PPP1R13L, GLRA2, ATXN1, SLC30A2, CPSF1, ETS1, NCOA4, PLEKHA5, MDFI, ATM, LDLRAD4, SMC6, MYO1B, USP42, FBXO5, AQP1, RNF26, ETFA, PTPN3, CCDC88A, UBE2I, CIAO1, RUVBL2, TP53, ZFYVE9, SKP2, WDR37, TAF11, THOC2, TMEM132A, ARHGAP11A, IMPDH2, SPEN, THOC5, PSMC1, NUP107, TAX1BP1, DIDO1, CRIP2, EIF3K, LRP12, PHLDB2, MED15, UPF3A, CASP10, ARRB1, ESR1, RRM2, YWHAG, POLR2H, IQCB1, SND1, SUZ12, MPDU1, MRPL55, ALYREF, PARK7, TRIM33, TRAF6, BCLAF1, MED21, NFKB1, CBX8, SF3B1, NFKBIA, TRIR, DDX5, CDK9, RPRD1B, HNRNPU, ZC3H14, ITPRID2, RNGTT, EGFR, RECQL5, H3C2, RELB, MED23, COBL, SIPA1, TP53BP2, POLR2E, BRCA1, POLR2C, RPS3, SPINT2, CEP290, INPPL1

Column: mmc3.xlsx-Seeds-Seed_Experimental_Network; mmc3.xlsx-Experimental_Network_filtered-NameA
Caption: across the experimental network and the protein-interaction network built around the PD Mendelian genes (**Table S6**)  Table S6. WPPNIA networks for hits, PD Mendelian, and PD GWAS genes, related to Figure 7The tabs in the table are as follows: Seeds: 34 hit genes, 18 PD Mendelian genes and 65 PD GWAS genes forming the input for the WWPNIA analysis; Experimental_Network_filtered: First layer interactors of 34 hits; PD_network_filtered: first layer interactors of PD Mendelian genes; GWAS_network_filtered: first layer interactors of PD GWAS genes. Terms used: NameA: seed genes; NameB: first layer interactors of seeds; SwissA, EntrezA, SwissB, EntrezB: identifiers of genes listed in columns NameA and NameB; Method.Score: scoring of the strength of published evidence based on the assessment of the methodology used; Publication.Score: scoring of the strength of the evidence based on the number of publications found; Final.Score: composite score of the 2 scoring methods
Genes (34): SMC5, NXF1, WEE1, SLC30A3, POLR2A, FBXO5, AGPAT2, POLR2B, DIDO1, ARL6IP4, B9D1, GNMT, MYO1C, BCLAF1, SLC7A1, PLEKHA5, CITED1, TUT4, NOC3L, RRM1, FBRS, RRM2, COMMD10, SMS, HERC2, TAX1BP1, SCN5A, LRP12, AHRR, C17orf75, CLUH, ITGA8, AQP1, SMCHD1

Column: mmc3.xlsx-Seeds-Seed_PD_Network; mmc3.xlsx-PD_network_filtered-NameA
Genes (18): SYNJ1, WDR45, PINK1, DNAJC13, DNAJC6, PANK2, LRRK2, RAB39B, SPG11, PRKN, SMPD1, FBXO7, PRKRA, SNCA, ATP13A2, GBA1, PARK7, VPS35

Column: mmc3.xlsx-Seeds-Seed_GWAS_Network; mmc3.xlsx-GWAS_network_filtered-NameA
Genes (65): CTSB, TRIM40, LCORL, CAB39L, SIPA1L2, GBF1, GCH1, SATB1, CRLS1, HIP1R, MBNL2, SH3GL2, CD19, CLCN3, BIN3, FBRSL1, CHD9, UBTF, UBAP2, DYRK1A, LRRK2, SNCA, NUCKS1, ITGA8, MCCC1, CAMK2D, WNT3, FCGR2A, ITPKB, MIPOL1, KCNIP3, RPS12, CRHR1, VPS13C, PAM, BRIP1, STBD1, HLA-DRB5, MAP4K4, RAB29, GALC, FYN, FAM171A2, SETD1A, IP6K2, KPNA1, MED12L, NOD2, KRTCAP2, SYT17, SCAF11, BAG3, RIT2, PMVK, VAMP4, SCARB2, INPP5F, MEX3C, GAK, DLG2, STK39, CYRIB, RIMS1, C5orf24, SPPL2B

Column: mmc3.xlsx-Experimental_Network_filtered-NameB
Genes (585): ADD1, GTF2E1, SMARCA5, IQCB1, VCL, ARPC3, SNW1, RAE1, ESR1, CFL2, SPINT2, TMEM231, PCGF3, CCDC127, USP7, SETD2, MAP1LC3B, ALYREF, CLK3, PQBP1, WDR37, SAFB2, B9D2, ANAPC7, CDK7, ELP1, FN1, NOTCH1, NUP214, SYNPO, MYO5A, PRRC2B, RRM1, EIF3J, SCAF8, FBXO30, CDK9, COPA, THOC3, DCAF7, CCDC9, RAN, CHTOP, RANGAP1, RNGTT, TRIM33, ETS1, ATN1, NEURL4, CDC16, ATP6V1C1, ANLN, EGFR, HEATR3, USP42, TNFAIP3, SVIL, MPPED1, IPO11, ZFYVE9, TP53, DVL2, EIF3G, CPSF1, UNC45A, NELFA, ARRB2, SFN, PTPRK, ANAPC15, NSMCE4A, CSTF1, COA8, GINM1, MYO1B, PNN, NMRK2, NXF1, SPTBN2, OTUB1, ELAVL1, IGBP1, EIF3C, HDAC11, SDHAF2, RNASEH2B, NUP153, PCGF6, DBNL, PIH1D1, SLC30A2, NSD1, POLR2G, MED21, CARD10, MED19, POLR2F, TWF2, MED10, RRM2, BRCA1, ARHGAP21, PDLIM7, LRRK2, NCBP3, ACTN4, ELAVL4, MED15, JUN, IMPDH1, CDC27, KIF11, ZNHIT2, NCOA4, KPNB1, RNF11, CCNYL1, VHL, ARNT, YWHAB, POLR1B, CHCHD3, FHL5, CIAO1, FOS, TERF2, BACC1, SPEN, CRYAB, CLTC, CCNH, NUDCD2, POLR2J, ZRANB2, COMMD4, NEXN, ANAPC4, SSU72, ZNF597, FZR1, PIP4K2C, UBE2N, NUP107, TBP, PIK3R3, CCDC88A, SKP2, TNPO2, DNAJA1, PPP1CA, PIP4K2B, GRB2, RRM2B, CALR3, RPL10, GTSE1, PRMT1, PPHLN1, ACTB, ITCH, ART3, PARK7, TMOD1, TWF1, FBXW11, EIF3I, SNF8, STK11, PPP1R12A, ILK, BAZ1B, FBXL5, CDC23, RPRD1B, ITPRID2, DDX5, RBM33, PREX2, DNAJB5, CALCOCO2, EIF3L, MAP1LC3C, GAK, EIF3H, GPN2, SUPT6H, MED29, NDUFA10, GLRA2, WDR90, MOS, YWHAG, MDFI, PCGF5, COMMD1, EMD, AGO1, RPGRIP1L, PCIF1, DHX9, TMEM248, MED26, SIRT3, CREB1, SMARCA4, RNF26, CHMP4B, MPDU1, ZNF326, USP19, ZRANB1, KAT2B, ANAPC1, APOBEC3B, CTDP1, MAPK6, CSNK2A1, MED23, EIF4G1, RBM15, DIXDC1, JMY, RANBP2, CDC20, CAPZA2, CDK12, IMPDH2, UPF3B, NUP62, NSRP1, H3C2, GTF2H1, FYTTD1, YWHAQ, STXBP2, RNF115, RELA, KMT2A, RNF8, CEP170, DDX39B, MYC, AP3M1, INPPL1, BRINP1, VDR, ZNRD2, COPB2, CMBL, KIF20A, RABEP1, SPZ1, COX15, TERF1, PALLD, PCBP1, CCAR1, CEP162, PHLDB2, COMMD9, EID3, ARHGAP11A, RIPK1, EIF3A, XRCC5, CSTF3, TRAF6, SRSF1, FAHD1, TCEA1, SUZ12, JMJD6, EIF2AK2, XTBD1, SIPA1L3, MYH9, TIMM13, DLD, SMN1, LEO1, TRIP6, BTNL8, KAT5, SMC6, FTH1, LGALS8, PHKG2, WDR59, PHKA2, POLR2H, FMR1, CORO1C, RALBP1, XRN2, HDGFL2, RPS3, RNF126, CTNNA1, PES1, CAMK2D, ECI2, RBM10, MYH7B, PHF8, CSTF2T, WWOX, YWHAZ, SNTG2, VIRMA, SRPK2, CASC3, TRIR, LUC7L, SEC16A, SLC30A4, RBM8A, DCAF4L2, SHC1, RNF2, NPM1, ANAPC5, PAF1, MED12, SSRP1, ETFA, EME1, ATM, RBFOX1, TP53BP2, CDK8, SELENOO, CCDC22, TADA3, IKBKG, THRAP3, REEP4, NUP205, MARK2, NFKB1, POLDIP3, CORO2A, ARMC6, POLR2D, ALB, UPF3A, LARP4, EIF3E, CEP350, SRSF7, PRMT5, EEF2, MNAT1, SRSF9, DOCK7, GABARAPL1, STN1, CFL1, WDR1, IFI16, SF3B2, OCRL, RECQL5, RNF166, CREB3, MYO6, TPRN, TERF2IP, EP300, NPNT, RAI14, MED28, URI1, CBX8, UBE2I, TCERG1, KCTD10, HSPA8, CLASP1, NUP98, FAM91A1, CBL, TMEM132A, EIF3B, PIP4K2A, PDGFRA, CDC5L, TINF2, COG7, COMMD3, BRPF3, THOC6, GPALPP1, DDX3X, HNRNPD, ELOA, EVI5, NEDD4, EMILIN1, SKP1, PPP2CB, TIMM8B, UBE2A, USP39, CRIP2, PHKA1, RACK1, FARP1, UBE3A, TJP2, PLEKHG3, YAF2, FAF2, ACTG1, SUPT5H, KIFC3, CSTF2, MYO18A, CDK20, NUTF2, COBL, U2SURP, MYO19, BIRC6, RPA1, ABLIM1, HERC2, ZBTB5, WDR24, LDLRAD4, SLC33A1, EIF3K, XPA, NEK6, UBC, IQGAP1, RBM17, BTRC, ERCC5, XAB2, SND1, H1-2, WRAP73, PPP1R13L, CDK2, SSH1, YEATS4, POLR2C, PIN1, RYBP, BASP1, THOC2, HMGB2, GPN3, PDRG1, TIFA, H1-3, ESR2, CCNF, NSMCE1, CLSPN, ERG, PPP1CB, PSMC1, PNPO, FLNA, CCNK, PCNP, HIF1A, COMMD6, SIPA1, SEH1L, FTL, NABP1, LUC7L2, WDFY3, NXT1, CDC73, DLST, THOC1, COMMD5, LIMA1, TP53RK, PHKB, LRIF1, SPTAN1, RUVBL2, ERCC6, HNRNPUL1, CEP290, RPAP3, EIF3D, TNIP1, SF3B1, MRPL55, CASP10, MISP, ZSCAN26, LMNA, PLK1, MIOS, DSTN, INF2, LIN28A, ARPC1B, NUP88, DBN1, PRMT3, THOC7, PRMT8, MRM1, CTR9, SRPK1, MED1, ZC3H11A, EIF3M, SNIP1, GTF2B, RUSC2, TNPO1, TAF11, FXR1, RBM15B, SUSD4, ARRB1, SPECC1, NUCLEOLIN, MKS1, HOOK1, AGGF1, CNBP, TUBB3, FBXO46, THOC5, HNRNPU, CHERP, OXR1, SPTBN1, MEN1, MED16, RNPS1, CCDC93, TIMM29, SRPK3, PPP2R1A, RBMXL1, SQOR, FAS, GNMT, TRIOBP, CBX3, RALA, CLK2, USP16, RBM5, CSNK2A2, MED9, ZNF74, PDGFRB, PTPN3, PCM1, INTS14, RPL14, ATXN1, POT1, ZC3H14, TMOD3, MPRIP, RELB, AFAP1, CTCF, WDR11, EED, WAC, GIPC1, FLII, SLC30A10, XIAP, POLR2E, SORBS2, USP20, SMC3, GTF2F1, NFKBIA, MAGOH, STARD13

Column: mmc3.xlsx-PD_network_filtered-NameB
Genes (534): DVL1, CSNK2A1, RBM34, SRPK1, MYCBP, PSMC1, MYL12A, APEX1, RNF41, ANKFY1, MSN, PPP2R1B, BCAT1, ESPL1, COPS5, ATG9A, TUBB, DYNLL1, MAPK8, UBE2G2, VIRMA, RAB5B, DVL2, YWHAQ, TGM2, TGS1, MAP3K7, PRPF19, PAK6, FAM8A1, ITSN1, LHX6, HTT, P3H1, NOP9, LAMTOR4, PARK7, AR, HDAC2, ZNF526, PDCD2, MAPK1, HLA-DPA1, MYH11, BECN1, MAP2K3, QRICH2, THRAP3, PSME3, ARF1, TRADD, RHOT2, MEX3B, WASHC2C, ICAM2, FGD6, LRP6, ATRX, RAB29, PSMA4, DYRK1A, CPSF6, BAG5, NOS1AP, LRRK2, TSPAN14, IMP3, SMU1, SSB, RIPK1, HDAC1, EEF1G, SLC18A2, PGAM5, BBS1, VDAC1, SLC25A4, NEK2, DYNC1H1, UBE2D3, ANKS4B, PEX19, SLC6A4, MCOLN3, ACTB, KLK8, RACK1, WDR5B, BCL2L1, RNF20, FUNDC2, MAP2K6, PANX1, UBE2D2, MDH2, GOLGA2, RAC1, YWHAE, APP, F2R, HSD17B10, PPP1CA, VHL, EMC7, CEP295, TXN, PRPF4, H2AX, UBE2E2, CXCR4, AMBRA1, MDN1, HSPA9, CUL1, JPH1, USP43, PTH1R, HSPA8, PCYT2, MAPT, LRRK1, PSMB1, NCBP2, RANBP2, MAPK3, USP32, RRAS2, USP8, ELK1, FBXW2, VPS26A, ILF2, RBBP7, DNAAF2, BSCL2, PRDX3, PSMG2, CASK, CNTNAP3B, LDHB, EFCAB6, PTEN, SSBP1, YWHAH, NUCLEOLIN, TACC3, SOCS4, SEC61B, MAP1B, RIOK2, MYL6, GPR37, MATK, HK1, TRAF6, LCMT2, GRB2, IMPDH2, BCLAF1, RABAC1, TUBA1B, RPS15, SPTBN1, SLC6A3, HPSE, ZMYND11, PPM1B, PRKDC, ATP5PF, COL1A1, SLC25A6, PRKRA, HSPB1, RPS27, PSMB4, EGFR, TPM1, OPA1, ENSA, ATG2B, NEK1, H2AC4, NSFL1C, PRKN, DAXX, SNX3, HADHA, TRIP13, CCNE1, OTUD7B, ATXN3, STUB1, HRNR, PSMC3, GBA1, EIF3B, AAK1, MRPS18B, ZRANB2, HSP90AB1, PRKACA, LRIF1, MBD3, RASGRF2, HERC5, TUBG1, RBBP4, C1QBP, MYCBP2, SCFD1, ZNF746, SYT11, MTA1, MTNR1B, PTPN5, SPINDOC, CDC34, COXFA4, BNIP3L, TP53, TCP1, TMOD3, WBP11, BIRC2, NUP133, PCMTD2, HYOU1, PINK1, MYO1C, SNRNP200, ACTG1, CUEDC1, TRAF2, ADRM1, SNX1, ATP5MC2, ILF3, PASK, HSPA1L, SH3KBP1, UCHL1, SLC11A2, ARRB1, IGF2BP1, RPS23, MBP, NEDD4, EEF2, AKT1, CCT3, RPS20, MCM5, PSMA2, RPL10A, SPCS2, SKP1, PSMF1, CRYAB, BOLA2, EPS15, SORBS2, TUBB3, UBE2G1, MTREX, UBE2J1, PYCR1, SNX9, PSMA7, SIRT1, CASP7, WDR83OS, SEC16A, PSMA3, CHTOP, AKAP8, PSMB9, PSME1, FBXW7, CHD1L, GATAD2B, PDHA1, MCC, NONO, PCDHB10, SLC25A5, MAP2K7, HSPA4, SYN1, MYO1E, DKC1, SLC39A4, WSB1, DICER1, RAB8A, MAP1LC3B, ARFGAP1, TK1, NCBP1, PPIL3, MRPS9, RNPS1, MFN2, HSP90B1, PRDX6, MTA2, XPOT, TBC1D5, EPB41L5, EFTUD2, BCL2, DBN1, BAX, YWHAZ, ACTN1, TUBB4A, DLG1, PSMD2, RPS11, YIF1A, RAB3A, AKAP17A, TOP3B, UBE2N, TALDO1, RPL14, PRPSAP1, PSMB3, PIN1, RHOT1, SUMO1, PDE3A, VPS26B, LMAN2, GPR21, PPIA, AP5M1, LCA5, NPY1R, ESF1, FN1, PSMA1, RASL10A, SNCA, TAF7, PSMB7, DHX36, LIMA1, PREP, OSTC, FMR1, SH3GL3, POLR2L, HNRNPA1L2, RPS6KA3, GRIN2B, OCA2, PPP2R1A, AGO1, SIAH2, USP19, ARHGEF7, RPL23, PLK1, PDIA6, PSMC5, PABPC1, UBE2M, AP2M1, UBE2L6, RAB32, GEMIN4, ECHS1, MARK2, ATG2A, EPRS1, OAT, STAU1, RPS2, RPL36, CDK5, GAK, TOMM20, MTHFD1, AMPH, ATL3, CRLS1, RPS8, CGRRF1, HSPD1, DDIT4, AIMP2, MYH9, AGO2, CSNK1A1, AFDN, TPPP, CASP8, RAD23A, SYNCRIP, PLK2, SRRT, HROB, RBFOX2, CHPF, FKBP8, DLD, HIPK1, RPL23A, HDAC6, RALYL, TARBP2, SOD1, HNRNPDL, PSMC2, TAB1, SLC25A11, TUBA1C, TPI1, DVL3, MRM1, ZDHHC17, SAP18, YWHAG, TUBGCP5, CSNK1D, LAMP2, MCM7, SNW1, GBF1, SRPK3, VCP, CDC42EP3, SCAMP3, ZFP91, SNCAIP, UBC, VIM, ARRB2, RREB1, CANX, ZBP1, ZCCHC8, CRNKL1, PNN, EIF2AK2, CCKBR, RAB10, H3C15, ALYREF, EIF4EBP1, DCAF7, RGS2, DHCR24, UBE2L3, DNM1L, CCT8, RPS3, TMOD2, UBE2J2, PRMT1, IRF4, SIAH1, FCN1, FYN, CAPRIN1, LGALS8, RAB1A, CYGB, ABL1, YWHAB, SERBP1, DAPK1, VDAC3, PSMA6, IKBKG, BABAM1, COL7A1, GSK3B, HSP90AA1, RPL13, PIAS2, FXR2, PICK1, B4GALT7, VPS29, CLTC, UBE2I, MYO1B, HDGFL2, RHOA, SRSF4, VAMP2, TOMM70, CMBL, NDUFAF7, CDC37, COPS6, TRAP1, TRIM28, SQSTM1, CISD1, DNAJA1, PSMD4, TUBA1A, SH3GL2, MAP3K5, MAGED1, ELAVL1, BAG2, NECTIN3, LXN, DNM1, CHGB, SNAPIN, MFN1, VDAC2, ACKR3, FAM111B, FADD, COPS2, RPS16, CDC42, MYL9, TPM3, MYO1D, FBXO7, PSME3IP1, LYAR, GAPDH, BMP2K, CCNB1, PLD1, PDHB, SLC6A2

Column: mmc3.xlsx-GWAS_network_filtered-NameB
Genes (846): AKAP8, SQSTM1, CLEC12A, KIAA0232, MPDU1, JAK2, CARNMT1, MAPT, CDK8, CTBP1, STX16, FOXE1, RASIP1, MAPK12, VAPB, PSMA5, MBD5, CDKN1B, NCBP2, AP2B1, GOLGB1, SNCAIP, NCBP1, MMGT1, ART3, SRPK1, SORT1, LAMA1, SP1, NTRK2, CBX8, STX12, TNK2, MRE11, SLC25A4, MLF2, PHGDH, MTREX, FOXQ1, RPA1, PAG1, CALML3, BCL3, PREP, ATRX, KHDRBS1, TUBA1C, YES1, ABL1, SKAP2, CXXC1, PIAS1, NME7, STX6, AZU1, EPS15, ZGPAT, PANX1, PHLDB1, ACOT7, TIRAP, PRKACB, CUEDC1, MYO1D, HSP90AB1, FAM111B, CPM, FOXB1, PTPN23, YWHAQ, NLRC4, EMD, UBAC2, UNC13B, MPHOSPH8, MDN1, FCGR2C, CLN3, GRK2, RYBP, OPA1, MAGEA6, LRP6, RGS20, PPP1CA, UBXN4, MYH9, KCND2, PMS2, STX3, SMU1, STX7, CLTA, PPP1R3F, ATL2, RB1, YWHAZ, CD36, GLCCI1, DNMBP, FOXG1, ANKS4B, RPS11, ARHGEF7, SOD1, FOXR2, STX4, PPP1R3C, CSNK2A1, CDK19, ACAP1, RUVBL1, MYL9, CDC42EP3, GSK3B, KIF3A, NCOA5, MAPRE1, ASAP1, SCAMP3, IFITM3, TAF1C, CEP162, RABAC1, SSB, LMNB1, MAGEB4, FAM117A, IL7R, DHCR24, SLC8A3, BCAR1, CSNK1D, LGALS12, SUMO1, MAPK3, DNAJC7, GCH1, AKAP17A, PLK1, TAF1, TLE1, PRPF31, NDUFA13, LIMA1, HTR6, MYO1C, P3H1, CD2AP, FOXP1, CDKN2AIP, TSC22D4, GYG1, CHGB, HSF1, IRAK1, TAF9, CDC42, ECHS1, TNK1, PPP3R1, MAP2, FCGR2B, STK11, AFAP1, ASH2L, WDR82, HCFC1, ILF3, DLG4, H3C15, BTRC, MAP3K1, PHAX, IRAK2, SIAH2, GOLGA2, SHARPIN, HSP90AA1, RHOA, RLF, UNC119, RAC1, NCKIPSD, LGALS3, TEAD2, CLEC11A, SMAD3, MZT2A, COMTD1, YWHAE, MAP1B, TBP, MISP, RBPJ, MINDY3, NUMB, NDUFB4, MMS19, TOM1L1, DMWD, USP1, EDA, CHD1L, SKAP1, PTPN11, ERBIN, TAF1D, FBXO7, RPS2, VAV1, WNT3A, ZC3HAV1, MYO18A, CPSF7, POMK, ACTB, STAMBPL1, MED19, LGALS8, MRPL3, MAP3K7, CNOT1, RPS3, ENSA, BTN2A1, UHRF2, PRKAR1A, BLM, INF2, ANP32E, EEF2KMT, USP38, MYL6, CTDSP2, TRAF3, CSTA, MID1, EEF1A1, XIAP, ADNP, ACTRT1, CD9, MFN2, DAXX, YWHAG, PRG2, TUBA1A, RBBP4, FAM117B, RPS27, HSPB6, CAB39, YAF2, HTT, PRKDC, SYNE4, CLK3, ELK1, ZSCAN26, TUBB3, HSPB1, SLC25A35, HERC4, NUP50, TGS1, RPL13, PRPF8, RIPK1, PDLIM7, SH3GL1, RAPH1, HSPA9, TEX29, CTBP2, GRK6, ESR1, PIN1, TF, ARRB2, HIPK2, TTC12, SNW1, LAMTOR4, SIPA1L1, NUP153, UBE2D2, LAMP2, ACTG1, CUL4B, HIPK4, TROAP, MYBBP1A, CLTCL1, CLTC, TMEM132A, STYX, RIPK2, SKP2, MED7, SFN, CDH1, TWNK, IRGM, PKM, TMEM126A, CLTB, HSPA8, RBCK1, USP8, BAX, POLR1A, RIGI, CALR3, TADA3, RAG1, USP7, RAF1, FOXS1, MYCBP2, NOPCHAP1, PCDHB15, TINF2, VTI1B, MYO1B, CAD, AP1M1, PSEN1, CAPZB, RPL10A, FOXC1, CD274, CMBL, GLP1R, SLC25A5, LDHB, PON2, MAP2K3, CASP6, PLD1, ATP1B4, TOPBP1, LYN, AMOT, PNPLA2, CAMK2D, BMP2K, CSF1R, ENOPH1, GATAD2A, TEX264, RELT, ZRANB1, USF1, MBP, FAS, PTK2B, ID2, DAG1, EP300, MBD3, LRPPRC, B3GNT2, SNX5, SRSF4, AAK1, S100A10, PARK7, TOPORS, CHD8, NOP56, SLC6A3, SEC24C, ARHGAP32, SET, APP, PIBF1, HDAC2, HLA-DRA, OXCT2, GATAD2B, PABPC1, PICALM, NOD2, RACK1, CYRIA, ECH1, STX18, HTR3C, PLK2, GABARAP, SLX4, RPL14, ARPC1A, HSPA1L, RPS23, FEM1B, PIAS4, TET3, LGALS9, PINK1, FOXF1, STON2, SH3GL3, MDM2, HNRNPU, FBXO15, ARX, PTCH1, IKBKG, MINK1, MSN, EDEM1, ADAM9, IRS4, SOS1, MZT1, GBP3, CD177, RAB5B, VTI1A, YWHAH, FOXO1, NPNT, RPS8, WSB1, SF3B2, PNKD, U2AF2, COPG1, EFNB2, PSMD2, SLC6A4, SCN5A, B3GNT3, TRAF2, SPINT2, RNF169, MID2, TMEM51, TUBGCP2, SH2D1A, PYGB, FADD, RASSF9, ADNP2, GRIN2A, CAMK2A, FAM187B, LRRC39, KIDINS220, SYN1, ZCCHC8, LRRK2, MED28, NOS1AP, BAG2, FOXP3, PLPBP, YWHAB, ADAM15, SDHA, SNX1, UBR2, MAPK10, ZMYM2, TERF1, ESF1, PSMC3, EPRS1, DENND1A, PLXNA3, FBXW11, SF3B4, GCAT, VPS72, TBPL1, APEX1, SLC25A41, NEDD4, PPARA, GTSE1, DAZAP2, PRMT2, SACK1B, MME, PRMT8, RAB9A, CSNK2A2, DYNLL1, NEK9, AP2A1, SF3B1, PITPNA, CASP1, BRCA1, PTGER3, ARFGAP1, TMEM25, DBN1, HEPACAM2, WDFY1, PPIL3, MLH1, SNCA, PTPRK, ACOX1, RNF31, FOXI2, SLC25A6, TUBGCP4, BTNL8, CLINT1, ENO1, SH3GL2, CTNND1, RAB3A, TK1, WDCP, ABCD3, NCK1, WAS, RAB29, FHL3, POLR2J, NUP133, FOXD3, MAPK8, DAPK1, SUPT20H, OAS2, PICK1, TUBGCP5, BLVRB, GP6, GAK, FNTA, AICDA, TRIM28, SYNCRIP, TYK2, HOXB5, TPPP, RAB32, RNMT, SH3KBP1, ADAMTSL4, DYRK1A, GYS1, POU4F1, RBL1, TAF7, NEK1, ADD2, LITAF, DNAJB6, DNAAF2, VCAM1, SYK, EIF4EBP1, WBP2, TUBA1B, VDAC1, KEAP1, TUBGCP3, EGFR, DOCK8, SRRT, RRAS2, BOD1L1, FYB1, CRYAB, HIP1R, LUC7L2, AHSA1, VDAC2, TRPC6, RFPL2, LCMT2, PIK3R1, SPTBN1, DNM1L, STUB1, PLS1, SIRT1, LYPD3, FOXC2, HSPA4, SUSD4, CSTB, RAB8A, CTNNB1, TSC2, AGO2, UBC, CENPH, ERC2, VAV2, SLC25A32, ZNF526, PDCD6IP, DAB2, PPP2R5E, GFOD1, SERPINA6, SACK1H, METTL21A, TANGO2, PRKCQ, LZTR1, FANCD2, CCDC8, PUS7L, KAT2B, WDR5, LTBR, AP2M1, XPR1, POLR2L, CARD9, RPL23A, ARL6IP6, TTC1, ATXN2, STAT1, CREBBP, RPS20, NEDD1, MYO6, HROB, EPB41L3, NPHS1, CD22, NDUFAF7, TP53, ZRANB2, DNM1, TSSC4, GALNT2, PTH1R, CAMK2B, EGFL6, SUGT1, CCNG1, HIP1, CRH, CBX4, DYNC1H1, MYO19, CD82, CHMP4A, GYS2, SEC13, ARID2, OSBPL9, MCM5, CCNL2, PRPF19, OGT, CYLD, LIPH, SPTAN1, LGALS3BP, PHKG2, ITCH, RPL10, HDAC4, FN1, MAP2K6, DYRK1B, FOXN1, GABARAPL2, BCKDK, ATP13A2, STX8, UBR5, DYNLL2, PDE4D, PRKACA, FYN, FAF2, CCNA2, PAK6, CBL, ATG16L1, TRADD, FNDC3B, VIM, PCGF5, SCFD1, H3C2, MTA2, TUBB4A, GNAZ, SYNJ1, FOXL1, OTUD6B, G3BP2, PNISR, ANP32B, UBE2I, EFS, GYG2, IFIT1, FMR1, PRTFDC1, CCNC, CR2, PRKCD, ELAVL1, SNAPIN, VPS26B, COL7A1, PIK3C2A, SNRNP200, TUBG1, ZAP70, PCGF3, SPACA1, HERC5, MYC, KAT5, CD244, ITK, JUN, MBNL1, PTPN2, SEC16A, EFTUD2, RPTOR, CGRRF1, NCOR1, RNF2, CSNK1A1, POT1, PPP1R3D, PRICKLE3, DNAJA1, NLRP3, MAPK1, CBLC, LMNA, CSK, DVL3, CEP295, CDC5L, DVL2, ACD, PDGFRB, ARHGAP33, FOXA1, PLCG1, DYNC2LI1, HAVCR2, KPNB1, RAB10, PML, STAMBP, DPY30, NLRP1, NUFIP1, DCAF7, CAMK2G, NUCLEOLIN, SYNPO, PDZK1, RUVBL2, BAG5, MATK, LIMK1, KIAA2013, TRIM27, CD2, COPS6, GAPDH, RPS16, PTK2, SIRT7, FASLG, AMBP, TUBGCP6, RBL2, RBBP5, FAHD2A, FIS1, TMEM185A, DVL1, AKT1, SRC, CHEK1, GRIN2B, HDAC1, RPS15, MAP2K7, HSPB8, ANLN, LRRK1, EIF2AK2, DCAF8, NAPA, ZNFX1, CDC37, TUBB, QPRT, CAPZA2, GBA1, PRDX3, LYAR, FXR2, OSMR, TSNAX, LIFR, ZNF106, CTLA4, EEA1, KBTBD7, SIAH1, AP2A2, ARHGAP8, SLC6A2, NAPG, GABARAPL1, MYOF, SCN2B, ITGB1, USP29, EPHA8, EDRF1, AGO1, ERBB2, SMC6, LZTS2, STRADA, RREB1, RPL23, PSEN2, DNM2, CREB1, RGS2, VIRMA, PIAS3, PDE4A, IRS1, PRKN, CD81, FAM53C
